Gene lists read by software from the paper's tables and supplementary files (Rummagene). Names were converted to human gene symbols, whatever the organism studied; row order is not kept.

Genes (6): CXCL1, CXCL2, CXCL5, IL10, IL17A, IL6
Column: 13613_2016_Article_157.nxml--Gene
Caption: expression was analyzed using the 2−ΔΔCT method. The primers used are shown in Table **1**  Primers used for real-time PCRIL-17IL-6TNF-αIL-10IFN-γCXCL1CXCL2CXCL5

Paper: PMC4917508
